Gene lists read by software from the paper's tables and supplementary files (Rummagene). Names were converted to human gene symbols, whatever the organism studied; row order is not kept.

Genes (23): ACTB, BMP6, FUBP3, G3BP2, GAPDH, HNRNPK, HNRNPM, ID2, INHBE, LEFTY2, PTBP1, PTBP2, PTBP3, SGO1, SMAD5, SNAI2, TGFB1, TGFB2, TGIF2, THBS1, TWIST1, ZEB1, ZEB2
Column: 13046_2021_2140_MOESM1_ESM.docx-2-Gene
Caption: of frozen samples were collected for the qRT-PCR assay: a small GC cohort (Cohort **1**)  Additional file 1: Fig. S1 SGO1-AS1 was downregulated in GC tissues. Expression levels of SGO1-AS1 and 12 other lncRNAs validated by qRT-PCR in 18 paired gastric cancer tissues and adjacent normal tissues (Cohort 1). The results are expressed as -∆Ct. **P < 0.05, **P < 0.01, ***P < 0.001. Fig. S2 Characterization of human SGO1-AS1 as a long noncoding RNA. a. Schematic diagram of the genomic locus and isoforms of SGO1-AS1 in the UCSC Genome Browser (http://genome.ucsc.edu/). b. Identification of full-length SGO1-AS1 by 5′ and 3′ RACE. Left: Representative images of the PCR products from 5′ RACE and 3′ RACE. Right: Nucleotide sequence of full-length human SGO1-AS1. c. Coding potential of SGO1-AS1 as predicted by the CPAT and CPC tools. The lncRNA MALAT1 and the protein-coding genes GAPDH and ACTB are also shown. d. Relative distribution of SGO1-AS1 in gastric cell lines as determined by RT-PCR. SGO1-AS1 was mainly expressed in the cytoplasm of epithelial cells. Fig. S3 SGO1-AS1 inhibits GC cell migration and growth. a. qRT-PCR showed the relative levels of SGO1-AS1 expression in human gastric cancer cell lines compared to those in the immortalized human gastric epithelial cell line GES1. b. qRT-PCR analysis was used to confirm the level of SGO1-AS1 in cells with stable overexpression of SGO1-AS1. c. qRT-PCR analysis was performed to assess the inhibition efficiency in MKN28 cells infected with SGO1-AS1 shRNA lentiviruses targeting different regions of SGO1-AS1. d. Cell migration in BGC823 cells stably expressing SGO1-AS1 and control cells was examined by a wound healing assay. Scale bar, 150 μm. e. Cell proliferation assay in SGC7901 and BGC823 cells stably expressing SGO1-AS1, MKN28 cells stably silencing SGO1-AS1 and the respective control cells. f-g. A soft agar colony formation assay was carried out in the indicated cells. Scale bars, 100 μm. h. Overexpression of SGO1-AS1 inhibits GC tumor growth in a nude mouse model. SGC-7901 cells with stable overexpression of SGO1-AS1 or the control were inoculated subcutaneously into nude mice (n = 6 mice/group). The mice were sacrificed at 28 days postinoculation, and the tumors were weighed. Error bars indicate SD. *P < 0.05, **P < 0.01, ***P < 0.001. Fig. S4 Effects of SGO1-AS1 on the expression of the sense gene SGO1. a-b. qRT-PCR and Western blotting analyses of the SGO1 levels in SGC7901 and BGC823 cells stably expressing SGO1-AS1, MKN-28 cells stably silencing SGO1-AS1 and the related control cells. Error bars indicate SDs from three independent experiments. *P < 0.05, **P < 0.01. Fig. S5 SGO1-AS1 reduces TGFB1/2 mRNA stability. a. Western blot analysis was used to evaluate PTBP1 expression in human gastric cancer cell lines and normalgastric epithelial cell line. b. qRT-PCR analysis was performed to examine the expression levels of genes related to the TGFβ pathway in SGC7901 cells transfected with PTBP1 shRNA [...]

Genes (11): ALB, CPSF7, FUBP3, G3BP2, HNRNPK, HNRNPM, NUCLEOLIN, PRPF4, PTBP2, PTBP3, SYNCRIP
Column: 13046_2021_2140_MOESM1_ESM.docx-6-Protein

Paper: PMC8555099
